Paper: PMC12246547
Source: Rummagene, which extracts columns of genes from supplementary tables. Genes are given as human symbols even where the study used another organism, and not in the table's order.

Column: fcell-13-1614940.nxml-TABLE_1-Receptor
Genes (6): BCL2L13, BNIP3, OPTN, CALCOCO2, FUNDC1, AMBRA1
